Paper: PMC3526356 (part 2 of 2)
Source: Rummagene, which extracts columns of genes from supplementary tables. Genes are given as human symbols even where the study used another organism, and not in the table's order.

Column: supp_jem.20121387_JEM_20121387_sm.pdf-28-LAT2
Caption: Supplemental Material
Genes (48): MACC1, LRIF1, LIN28B, MAGEB3, ADGRL3, LRRC59, LRRTM2, CNMD, LPP, LIG4, LCORL, LPAR1, LSM14A, LIN9, LNX2, LRRC70, MAGED2, LRRC27, LRAT, LMX1A, LUZP2, LURAP1L, LRRC8B, LPAR6, LRRC49, LRRFIP1, LYSMD3, LCOR, LRP1B, LRP12, LRIT3, LDLRAD2, LPCAT2, LPIN1, LCA5, LZTFL1, LRRC8C, LIFR, MAFB, LDLRAP1, LIN7C, LRCH2, LMAN1, LPAR3, LHX9, LGSN, LTN1, LIPG

Column: supp_jem.20121387_JEM_20121387_sm.pdf-28-LPXN
Caption: Supplemental Material
Genes (48): MCC, MAP2, MCPH1, MCOLN3, MIF4GD, MAEL, MKX, MED13L, MEX3C, MAML3, SLC25A53, MAN1A2, LUC7L, MAGOHB, LYPD6, LTN1, METTL14, MFAP3, MAP1B, MLF1, MACROD2, MDM4, MB21D2, MEAF6, MALL, MERTK, MBNL2, MET, LY75, MECOM, LUC7L3, LURAP1L, LRRC8C, MAGI1, MCM9, LRRTM1, ME2, LYSMD3, MAGEB16, LRP1B, MAP9, MEOX2, MCHR2, MFAP5, LRRC49, MECP2, MCL1, MRTFB

Column: supp_jem.20121387_JEM_20121387_sm.pdf-29-NUP153
Caption: Supplemental Material
Genes (48): PCDHB6, PAGE2B, OGFR, PDE4D, P4HA1, PDE3B, PABPC4L, PDIK1L, OSBPL8, PARP16, PAPOLB, PER3, P2RY14, PARP11, PATZ1, PCLO, OR7A5, PDS5B, PDE4B, OTUD4, OR6A2, PELI2, NXPH2, PDZD2, PCDH19, OSGIN2, PDPK1, PDE10A, OLFML1, PEPD, PDE1B, OCRL, PAFAH1B1, OPTN, PAGE2, PDX1, PCYOX1, P4HA2, PANX2, OGG1, PABPC1L2A, OR51E1, PATE2, OAS3, ODF2L, OSBP, PCDHB4, PCDH15

Column: supp_jem.20121387_JEM_20121387_sm.pdf-29-NECAP1
Caption: Supplemental Material
Genes (48): OOEP, OMD, NMT2, NRG1, NRCAM, NKAIN2, NR2F2, PALLD, NKTR, OSTM1, OR9Q1, PANK2, NFYC, NPHS1, NEO1, NRG3, PALM2AKAP2, NR2C2, NABP1, OSBPL3, NEDD1, OLFM3, NOS3, NEUROG2, NFATC2IP, NR3C2, NGEF, NUDT12, NUP43, NUDT13, NEDD4L, OLFML3, OLFM4, NETO2, NFYA, NETO1, NT5DC1, OTUB2, NT5E, NKX3-1, OTUD7B, PAK2, LTO1, PAK5, NR1D2, NPPA, NR5A2, PANK1

Column: supp_jem.20121387_JEM_20121387_sm.pdf-30-MAK
Caption: Supplemental Material
Genes (48): METTL8, METTL9, PALS1, MPP7, MCTP2, MMP16, MARCHF7, MEIS1, MPEG1, MBNL3, MEX3C, MANEA, MED12L, MCM8, MMS22L, SLC25A53, MAN2B2, MIER3, MAP4K3, MOB4, MARCHF6, MEST, MBTD1, MED13L, MBD2, MALL, MGP, MOCS2, MITF, MBNL2, MRC1, MEF2A, MAP9, MASTL, MCFD2, MFAP3, MMAA, MAP3K14, MMD, MGAT2, METAP2, MEGF10, MEX3B, MAP3K10, MORC3, MAL2, MIER1, MPHOSPH9

Column: supp_jem.20121387_JEM_20121387_sm.pdf-30-MLH1
Caption: Supplemental Material
Genes (47): MTMR7, MRPL57, NAA25, MMP21, MSL1, MRPS30, MMP16, MXI1, MYT1L, MTFR1, MRS2, MTMR4, MLLT6, MTMR9, MYCBP, MRFAP1L1, AP5M1, MTUS2, NAA16, MTX2, MMD, MZT1, MTUS1, MTX3, MRPL19, NAALADL2, KGD4, MYOM3, MTRR, MTMR10, MOB1B, MME, MRPL17, MNS1, MORC3, NAALAD2, MUC17, MTAP, MMS22L, MYH9, MTCH1, MPPED2, MRRF, MYF5, MYO16, NADK2, NALCN

Column: supp_jem.20121387_JEM_20121387_sm.pdf-31-PEX3
Caption: Supplemental Material
Genes (48): PNPT1, POU2F3, PMPCB, POLR3G, PHIP, PLD1, POF1B, PNMA1, PPIL1, PGBD1, PLAU, PIGA, PHYH, PEX7, PHACTR4, PFAS, PLSCR4, PMP2, PPP1R9A, PRKAR2B, PRKAA1, PEX5, PRICKLE2, PITPNC1, PIP4K2C, POLR2M, PPP3CB, PLA2G5, PRDM10, PPM1E, PGBD2, PF4, PON3, PLEKHA2, PRKACB, PRDM2, PLP1, PLAC8, PPP1R1C, PPIP5K2, PKP4, POLH, PON2, PHLDA1, PPP2R5E, PLEKHG2, PPM1D, PIEZO2

Column: supp_jem.20121387_JEM_20121387_sm.pdf-31-PAPLN
Caption: Supplemental Material
Genes (48): PCDHA12, PER2, PDK1, PICALM, PATE3, PCDHB10, PCDHA5, PF4V1, PEA15, PCDHAC2, PCDHA7, PCDHA6, PDS5A, PAX6, PCDH10, PIK3CA, PDK3, PCDHA3, PDE7A, PID1, PCDH20, PBRM1, PCDHA11, PCDHA8, PCDHA4, PEG3, PGRMC2, PDCD4, PIGS, PCDHA2, PCDHAC1, PIGN, PAPOLA, PCDHA9, PAWR, PDE12, PCCA, PAQR3, PHC2, PCDHA10, PARVA, PHC3, PCDHA1, PCDHA13, PELI1, PCMTD1, PELO, PRKN

Column: supp_jem.20121387_JEM_20121387_sm.pdf-32-MRGPRX3
Caption: Supplemental Material
Genes (48): N4BP1, AP5M1, MTMR6, NFYA, MYLK, MS4A7, MYB, NARS1, NHLRC2, NEDD4L, MRPS14, NAPEPLD, MRPS10, MYO5B, NFATC2IP, MSL3, NETO2, MRPL19, MRPS27, MYPN, NAMPT, NBPF3, NECAP1, MMUT, NEDD1, MYO1D, NFYC, NETO1, NKTR, NEUROG2, NDP, NDFIP1, MYO10, NGEF, NAALADL2, NEO1, NKAIN2, MYBL1, MRS2, NAV3, MYO1B, MYOZ2, MYLK3, HEMK2, MSX2, MS4A3, MYH15, MRPL18

Column: supp_jem.20121387_JEM_20121387_sm.pdf-32-NANP
Caption: Supplemental Material
Genes (45): NRSN2, NIPAL1, NDFIP1, OGG1, NAPG, NEFL, NCOA7, NT5C3A, OR51E1, NOL8, NFIX, NLN, NHS, NUCKS1, OGN, NPL, NEDD4, OGFR, NPVF, NTRK2, NCAPH, NPHP1, NUP153, OAS3, NR2C1, NRIP3, NHLRC2, OPTN, NEBL, NCEH1, NAV2, OLFML1, NFE2, NRAS, NTM, NDST3, NLGN1, NXPH2, NDE1, NOLC1, OCRL, NUFIP1, NBR1, ODF2L, NCOR1

Column: supp_jem.20121387_JEM_20121387_sm.pdf-33-PRND
Caption: Supplemental Material
Genes (48): RELN, RBM25, PTTG1IP, RALGPS2, PRSS23, HACD3, PRPS2, PTH, PRPF38A, PTP4A1, RFX3, RDH11, RBM27, REV1, REEP1, PRSS12, PTPRO, RAG1, RAD23A, RALGAPA1, RAB12, RB1, RCAN2, RBBP9, RAD23B, RANBP17, PROCR, PSG5, PTGR2, OPRPN, PRUNE2, RAB7A, RACGAP1, RB1CC1, RBM44, PTPRE, PROSER1, RET, RDH10, RBMS1, RAB27B, RAB28, RBFOX2, RBM17, RAD18, RAB11FIP1, PROK1, PTPRB

Column: supp_jem.20121387_JEM_20121387_sm.pdf-33-PITPNM3
Caption: Supplemental Material
Genes (48): PTN, PTPN11, PSMA8, POLR2C, PLEKHA1, PRR15, PLN, PUS7, PLXNA3, PJA1, PPP2CA, PPM1A, PRKAR1A, PPEF1, PTPN2, PSIP1, PPARA, PRRC1, PRRG1, PRKAB2, PPP1R3A, PSKH1, POLE3, PTCD3, PUS7L, PTPRQ, PRPF39, PMCH, PSTK, PRKDC, PRKD1, BLOC1S6, PRSS35, PKP2, PTPRD, POMP, DESI2, PPP1R17, PPM1L, PIWIL3, PTPRC, PRR16, PTPN21, PMP22, POTEM, PODN, PPP2CB, PKN2

Column: supp_jem.20121387_JEM_20121387_sm.pdf-34-NKX3-1
Caption: Supplemental Material
Genes (47): OXR1, PAQR3, NPPA, PAPLN, NR1D2, NR3C2, OMD, OLFML3, NUDT13, OR9Q1, OLFM3, NRG1, PANK2, NOS3, NUP43, NUDT12, NMT2, OSBPL11, NR2C2, OTUD7B, OTUD1, NR5A2, OOEP, NABP1, OTUB2, NT5DC1, NRCAM, OGN, PARVA, NUFIP1, OSBPL3, PAPOLA, PANK1, PRKN, LTO1, PATE3, PAK5, NR2F2, PALLD, NRG3, NPHS1, OLFM4, PAK2, PAWR, OSTM1, PALM2AKAP2, NT5E

Column: supp_jem.20121387_JEM_20121387_sm.pdf-34-OR6A2
Caption: Supplemental Material
Genes (48): PAPOLB, PCLO, PDK4, PDE4B, PDX1, PCDH19, OSBP, OSBPL11, OR7A5, P2RY14, PDS5B, PARP11, PELI2, PAFAH1B1, PATE2, PAGE2B, PABPC1L2A, OXR1, PDE3A, PCGF5, PDE4D, PABPC4L, PCDH18, PER3, OTUD1, PDE1B, PDIK1L, PCYOX1, OSBPL8, PCDH9, PDPK1, PDE11A, PAGE2, PCDHB6, PCDH15, PARP16, P4HA2, PDE10A, OTUD4, PEPD, PDZD2, PCDHB4, PEG10, P4HA1, PDE3B, PATZ1, OSGIN2, PANX2

Column: supp_jem.20121387_JEM_20121387_sm.pdf-35-RHOA
Caption: Supplemental Material
Genes (48): SAYSD1, RPL34, S100A7A, RYBP, RUNDC3B, RNGTT, RPGRIP1L, SDF2, SC5D, SERTM1, RNF11, RIN1, ROM1, SCAF8, RIMKLB, SGK1, RNF144A, RNF4, SETX, SGPP1, SCRN1, SDR16C5, RIF1, RIC3, SASH1, RUNX1, RMND5A, RRP36, RWDD1, RPA1, SERP1, RNF8, SEC31A, RPS6KC1, RPGR, SFXN3, RRM2B, SEL1L, RPL22L1, SFR1, RNF41, SASS6, SDK1, RRP15, SERTAD1, SEC14L3, RORB, RSL24D1

Column: supp_jem.20121387_JEM_20121387_sm.pdf-35-RAB1A
Caption: Supplemental Material
Genes (48): RAP1B, RBMS3, RFK, RAB6A, RNF149, RANBP10, RAD1, RHEB, RAPGEF4, RAB39B, RC3H1, RNF103, RAPGEF6, RBP1, RELL1, RNF123, RELA, RGS13, REPS2, RNF26, RNF2, RFPL3, RAB5C, RNASE4, RBM47, RNF213, RORA, RAPGEF2, RBM4B, RHOBTB1, RCAN1, ROBO2, RNF166, RAP2A, RECK, RFPL2, RABEP1, RBP2, RCBTB2, RCOR1, RICTOR, RABGAP1, RNF19A, RBAK, RAB34, RERG, RAPH1, RAB30

Column: supp_jem.20121387_JEM_20121387_sm.pdf-36-PAX6
Caption: Supplemental Material
Genes (48): PDE11A, PEG3, PCDHA5, PCDH9, PHC2, PCDHA6, PCDHA9, PCGF5, PCDHB10, PCCA, PBRM1, PDK3, PDE7A, PCDHA13, PCDHA3, PCDHA8, PCDH10, PCDHAC2, PCDHA10, PF4V1, PCDHA2, PCDHAC1, PCMTD1, PCDHA1, PCDHA11, PCDHA12, PCDH20, PEG10, PER2, PGRMC2, PERP, PDE12, PDK4, PELO, PCDH18, PDK1, PCDHA7, PHC3, PCDHA4, PHF14, JADE1, PDE3A, PDCD4, PEA15, PICALM, PELI1, PDS5A, PHF20L1

Column: supp_jem.20121387_JEM_20121387_sm.pdf-36-PERP
Caption: Supplemental Material
Genes (48): POLR2M, PLS1, PODXL, PLEKHG2, PIP4K2C, PIGA, PGBD2, PLEKHA2, PLEKHB2, PPIL1, PON3, PHF14, PLAC8, PEX3, POLR3G, PLP1, JADE1, PHLDA1, PLSCR4, PKP4, PIEZO2, PMPCB, PLEKHA5, PNMA1, PLAU, PKIA, PIK3R1, PHYH, PPIP5K2, PHIP, PON2, PEX7, PHACTR4, PFAS, PHF20L1, POTEC, PITPNC1, POF1B, PEX5, PLD1, PNPT1, POLH, PGBD1, PLA2G5, POU2F3, PF4, PMP2, PLCB1

Column: supp_jem.20121387_JEM_20121387_sm.pdf-37-SH2D1A
Caption: Supplemental Material
Genes (48): SLCO3A1, SLC7A6, SLC10A1, SLC35B3, SLC16A9, SLC6A4, SMC2, SNAP25, SLC2A3, SLC9A6, SHOC2, SMG1, SLC39A9, SLC4A4, SIGLEC10, SLAMF1, SLC7A8, SLC4A7, SLITRK4, SLC16A12, SLC25A30, SHISA2, SLC8A1, SLC5A9, SH3GLB1, SLC17A4, SLC5A1, SMYD1, SMPD3, SLC12A2, SLC36A3, SLC35F1, SLC22A7, SLC41A1, SLC6A2, SLC17A2, SLC31A2, SLC25A5, SLCO1C1, SIGLEC8, SLC25A12, SLC7A6OS, SLC2A14, SNCA, SMAGP, SLC5A8, SLC37A3, SH3BGRL2

Column: supp_jem.20121387_JEM_20121387_sm.pdf-37-RPAP1
Caption: Supplemental Material
Genes (48): RPS6KB1, RPL17, S100PBP, S1PR1, SEPTIN11, RXRA, SF3B1, SEMA6D, SH2D4B, SERPINA10, RSPH10B, SCAMP1, SEC14L5, SEMA3A, RSU1, RREB1, SEC22A, SECISBP2, RUFY2, SCN1A, SATB1, RSRC2, SCN2A, RUNX2, SENP6, SFXN2, SGK3, SALL1, SAMD5, SGIP1, SERPINA5, SBF2, SAMD12, SGCZ, SCN7A, SETD7, SAMHD1, SERINC1, RPS6KA3, RPE, SEPHS1, RSPH10B2, SATB2, S100B, RTF1, SCG2, SERAC1, SACM1L

Column: supp_jem.20121387_JEM_20121387_sm.pdf-38-PID1
Caption: Supplemental Material
Genes (48): PPM1A, PRR15, PLXNA3, PRKDC, POLR2C, PPP2CB, PRPF39, PPP1R17, POMP, PMCH, PMP22, PRP4K, PPM1L, PPEF1, PLS1, PPARA, PJA1, PRKD1, PODXL, POLE3, PPP2CA, PKIA, PLEKHA5, PRKCB, PIGN, PRKAR1A, PLEKHB2, PLN, BLOC1S6, PRRC1, PODN, PLEKHA1, PIK3CA, PKN2, PKP2, PITPNM3, PRR16, PRKAB2, PPP1R3A, DESI2, POTEM, PLCB1, PPTC7, PIWIL3, PIK3R1, PIGS, POTEC, PRRG1

Column: supp_jem.20121387_JEM_20121387_sm.pdf-38-PPM1D
Caption: Supplemental Material
Genes (48): RACGAP1, OPRPN, PRUNE2, PPP1R9A, PPP1R1C, PTPRG, PTTG1IP, PRPF38A, RAB11FIP2, RAB12, RAB3GAP1, PTPRO, RAC1, PPP3CB, HACD3, PRDM2, PUS10, PPTC7, PRKAR2B, PTPN22, RAB11FIP1, PRND, PTGR2, PRKAA1, PRPS2, PRSS23, PRKCB, PPP2R5E, PROSER1, PROK1, PRP4K, PTP4A1, PTCHD4, QKI, PRTG, PSG5, PRKACB, PRICKLE2, RAB28, PROCR, PPM1E, PTPRB, PTPRE, RAB7A, PRSS12, PRDM10, RAB27B, PTH

Column: supp_jem.20121387_JEM_20121387_sm.pdf-39-SND1
Caption: Supplemental Material
Genes (48): SOWAHC, SNRPA1, TDRD5, STEAP2, ST6GALNAC1, STT3A, TAF11, ST13, TBC1D9, TAF13, SNX18, ELOA2, SPRR2F, ST6GAL2, STX6, STK32B, STAT6, STK17B, STAU1, TCF19, STYK1, TBC1D24, KMT5B, SOHLH2, SWT1, SYT1, SREK1, SPAG11B, SNX3, STK32A, SUV39H2, TCHH, SULF1, SULT1E1, SON, SOD1, TC2N, SORBS2, SPTBN1, TADA1, STX7, STXBP6, TCF15, SYNPO2, SYT15, STAMBPL1, SWAP70, SNTB1

Column: supp_jem.20121387_JEM_20121387_sm.pdf-39-SH3D19
Caption: Supplemental Material
Genes (48): SLC35F5, SLC9A4, SMAD5, SLC35A1, MTREX, SLC13A3, SLC26A2, SLC11A2, SLC10A2, SLC9A8, SKI, SLC35E2B, SLC2A12, SLC19A3, SLFN11, SLC20A2, SLC12A6, SH3TC2, SLC15A2, SLC25A36, SLC39A10, SLC6A15, SLC22A2, SNRNP27, SLC25A43, SLC24A3, SLC35B4, SMARCAD1, SH3RF2, SMNDC1, SHC4, SMARCA4, SMAD1, SH3GL2, SNRPN, SLC5A7, SLC33A1, SMURF2, SMTNL1, SLAIN2, SLAMF6, SLA, SNRPG, SLC35F2, SLC4A10, SLC26A11, SLC7A2, SIRT1

Column: supp_jem.20121387_JEM_20121387_sm.pdf-40-PRSS35
Caption: Supplemental Material
Genes (48): RAD1, RABGAP1, PTPRQ, RAPGEF4, PTPRD, RBP2, RAP2A, RAP1GDS1, RAPGEF6, PTPN11, RAB39B, RAB11FIP2, RANBP10, RBM4B, RBP1, RBAK, RABEP1, PTN, RAB1A, PSKH1, PUS7, RBM47, RAB6A, RAD21, RAB3GAP1, RAB30, RAB5C, RAC1, RAB34, PUS7L, PRTG, RBMS3, PSMA8, RAP1B, PTCD3, PSTK, PTPN2, PTPN22, RAPH1, QKI, RC3H1, PUS10, PTPRG, PTPN21, PSIP1, RAPGEF2, PTCHD4, PTPRC

Column: supp_jem.20121387_JEM_20121387_sm.pdf-40-RAD18
Caption: Supplemental Material
Genes (48): RBM27, RAG1, RB1CC1, RIF1, RET, RCAN2, RNF144A, RBM25, RAD23B, RCN2, RPA1, RNF11, RIC3, RIN1, RBMS1, RBM44, RHOA, RBBP9, RPGRIP1L, REV1, RFX3, RMND5A, RNF41, RALGAPA1, RALGPS2, RIMKLB, RNF4, RBFOX2, RAD23A, RNGTT, RORB, RGL1, RDH11, REEP1, RAP1GDS1, RNF8, RPGR, RDH10, RELN, RB1, RAD21, RND3, RANBP17, RNF135, RHBDL2, RBM17, RCHY1, ROM1

Column: supp_jem.20121387_JEM_20121387_sm.pdf-41-TET1
Caption: Supplemental Material
Genes (47): TLCD4, TMEM220, TFPI, TKTL2, TNS3, TRA2B, TMPRSS11A, TRAF5, TPP1, TMCO1, TMEM182, TMC8, TMEM169, TEX15, TMEM174, TMED7-TICAM2, TM4SF20, TMEM41A, TPK1, TIPIN, TFDP3, TMEM185B, TMEM67, TMEM18, TMEM64, TOMM22, TOMM70, TGDS, TMEM106A, THUMPD1, TFDP1, TM2D1, TIMM9, TMPRSS11F, TMEM106B, TMLHE, TKTL1, TGFBR1, TMED7, THAP2, TGOLN2, TRAF3, TMEM50A, TICAM2, TPD52L3, TMEM215, TNFRSF21

Column: supp_jem.20121387_JEM_20121387_sm.pdf-41-SNX20
Caption: Supplemental Material
Genes (48): SUB1, SOCS5, SUFU, SSX2, SNX31, ST8SIA2, SSU72, SPIN1, SYNRG, SYN3, SPIN4, SP3, SWSAP1, SPARC, STON1, STXBP5, SSX3, SPOCK1, STXBP5L, SPTSSA, STARD8, SYNE2, STK38L, SORT1, SOX1, SOBP, SVIL, SSPN, SSH2, STRN3, SUZ12, STS, STAT1, ST18, SRSF1, SREK1IP1, SSX2IP, SOCS1, SRXN1, SYPL1, SP8, SPI1, STAC, SPTY2D1, SPIRE1, STAG2, STYX, STOX1

Column: supp_jem.20121387_JEM_20121387_sm.pdf-42-RCAN1
Caption: Supplemental Material
Genes (48): RNASE4, RTN3, RNF26, RNF19A, REPS2, RNF166, RPE, RECK, RSPH10B2, RCBTB2, RFK, RCN2, RNF135, RSU1, RNF213, RELL1, RHBDL2, ROBO2, RUFY2, RGL1, RCHY1, RNF103, RPS6KB1, RCOR1, RSPO2, RSPH10B, RND3, RHEB, RGS13, RNF123, RSRC2, RERG, RTF1, RICTOR, RORA, RPRD2, RREB1, RFPL2, RTKN2, RNF149, RPL17, RELA, RPAP1, RRAGB, RNF2, RPS6KA3, RHOBTB1, RFPL3

Column: supp_jem.20121387_JEM_20121387_sm.pdf-42-RPL22L1
Caption: Supplemental Material
Genes (48): SEC63, RTKN2, SERTM1, RRP36, SAP30L, SH3BGRL2, RRP15, RPS6KC1, SGK1, SH2D1A, RSPO2, RWDD1, SC5D, SETX, SDR16C5, SERTAD1, RRM2B, RSL24D1, RPRD2, SEC31A, SIGLEC10, SASS6, SEL1L, RUNDC3B, SDK1, SDCBP, SEC14L3, RRAGB, SERP1, SIGLEC8, SHISA2, SEC61A2, SFXN3, RTN3, S100A7A, SH3GLB1, RYBP, SHOX, RUNX1, SASH1, SDF2, SHOC2, SFR1, SGPP1, SAYSD1, SCAF8, SCRN1, RPL34

Column: supp_jem.20121387_JEM_20121387_sm.pdf-43-TRAPPC2
Caption: Supplemental Material
Genes (48): TSPYL5, USP6, TRIM45, TSC1, IFT70A, UBA5, UBE2K, UBA6, TSG101, TUBGCP3, VEGFA, TRAPPC6B, TRIM58, TRNP1, UTP14A, UGT8, UGGT1, TWIST1, TSNAX, UBE2Q2, UGT2A3, VAMP3, TRIM6, VPS37A, USP32, TREML4, USP24, TRAT1, VPS41, UNC119B, TRPC5, USP47, TSPAN12, USP42, UQCR11, UHMK1, TSR1, UNC13B, TRIM33, UBL4A, UBE2H, TUFT1, TSGA10, ULK2, UMPS, TSPYL4, VBP1, UBR5

Column: supp_jem.20121387_JEM_20121387_sm.pdf-43-SYT13
Caption: Supplemental Material
Genes (48): SYTL2, TBCB, TMEM100, TBC1D4, TEX19, TIPARP, ELOA, TMEM178A, TM7SF3, TDRD9, TGFBR2, TACR1, TBC1D15, TAS2R7, TAF12, TAOK1, TCOF1, TBC1D20, TIA1, TCP11L2, TMED2, TIMM8A, TAF7, TBC1D23, THUMPD3, TBC1D19, TLE4, TCF7L2, THSD7B, SYVN1, FYRD1, TINAG, TAPT1, TBCEL, TMED5, TLL1, TFEC, TDO2, TBCK, TBC1D8B, TM9SF3, TBC1D14, NEMP1, THAP6, TADA2B, TBK1, TCF12, TCF4

Column: supp_jem.20121387_JEM_20121387_sm.pdf-44-RUNX2
Caption: Supplemental Material
Genes (48): SCN7A, SEMA6D, SAMD12, SH2D4B, SGK3, SGCZ, SCAMP1, SERPINA10, S1PR1, SH3GL2, SECISBP2, RXRA, SAP30L, SACM1L, SCN2A, SATB2, SH3RF2, SEPTIN11, SENP6, SEC22A, SEC63, SATB1, SERPINA5, SHOX, SHC4, SERINC1, SALL1, SCN1A, SH3D19, SERAC1, SBF2, SCG2, S100B, SFXN2, SEMA3A, SKI, SIRT1, SEC61A2, SAMHD1, SF3B1, SGIP1, SETD7, S100PBP, SAMD5, SH3TC2, SEC14L5, SDCBP, SEPHS1

Column: supp_jem.20121387_JEM_20121387_sm.pdf-44-SLAMF1
Caption: Supplemental Material
Genes (48): SMPD3, SNCA, SMC2, SLC31A2, SLC25A30, SNX1, SLC17A4, SLITRK4, SLC37A3, SNAP25, SLC16A9, SLC35B3, SLCO1C1, SMYD1, SLC2A3, SMAGP, SLC7A6, SLC5A8, SNRPA1, SNX18, SLC4A4, SLC41A1, SLC7A6OS, SLC2A14, SLC36A3, SLC6A2, SLC1A3, SLC17A2, SND1, SLC16A12, SLC10A1, SLC25A5, SLC22A7, SLC7A8, SLC9A6, SLC22A10, SNTB1, SLC4A7, SMG1, SLC8A1, SLC5A1, SLC39A9, SLCO3A1, SLC5A9, SLC25A12, SLC12A2, SLC35F1, SLC6A4

Column: supp_jem.20121387_JEM_20121387_sm.pdf-45-VSTM4
Caption: Supplemental Material
Genes (48): ZBTB33, ZBTB10, WT1, ZBTB43, WDR26, YAP1, ZNF185, TBC1D31, ZFYVE16, ZFR, WEE2, WFDC13, WARS2, YTHDF1, ZDHHC9, VWDE, TCEAL9, ZEB1, ZDHHC17, ZDHHC13, ZBTB8A, ZMPSTE24, XRRA1, ZFPM2, YPEL2, YIPF4, WFDC5, ZFAND1, ZFP28, WNT3, ZFP90, ZBTB6, ZBTB5, XPNPEP3, YWHAB, ZNF135, XRCC4, ZIC1, ZHX3, ZBTB24, XPR1, WDR7, ZBTB26, WIPI2, ZC2HC1A, WNT7A, ZC3HAV1, ZBTB40

Column: supp_jem.20121387_JEM_20121387_sm.pdf-45-TMEM194B
Caption: Supplemental Material
Genes (47): TRMT2B, TRMT61A, TTLL13, UBR3, TMPRSS11B, TSSK1B, TTF1, TRMT6, TXNRD1, UBAC2, TOMM20, TRPM8, TMEM202, TRIM2, TUBGCP5, UBXN8, TRUB1, TMTC2, TPRKB, UBQLN2, UBXN2B, TXNDC12, TUSC3, TOX, UBL3, TTC8, UBE2D3, TPGS2, TMEM212, UACA, TRIM32, TMEM236, TMEM47, UBTD2, TMEM237, TRAM1, TRIM44, TP53INP1, TRAK1, SARAF, TSPAN32, TRPC4AP, TSHZ3, TWF1, TRIM36, TRPS1, TYRP1

Column: supp_jem.20121387_JEM_20121387_sm.pdf-46-SKIV2L2
Caption: Supplemental Material
Genes (48): SLC1A3, SMARCA4, SLC39A10, SLC9A4, SMURF2, SLC20A2, SLC33A1, SNRPN, SNX20, SMNDC1, SOBP, SOCS1, SLC25A36, SLC19A3, SLC35B4, SLC4A10, SLC7A2, SNRNP27, SNRPG, SLC35F2, SLAIN2, SLC22A10, SMAD1, SLC35E2B, SLC6A15, SLC2A12, SLC12A6, SLC13A3, SLFN11, SLAMF6, SLC22A2, SLC5A7, SLC35F5, SLC35A1, SLC26A11, SLC11A2, SLC25A43, SLC15A2, SNX1, SMAD5, SLC26A2, SMARCAD1, SLC24A3, SLC10A2, SLC9A8, SNX31, SLA, SMTNL1

Column: supp_jem.20121387_JEM_20121387_sm.pdf-46-SNX3
Caption: Supplemental Material
Genes (48): SPIN3, TAF11, SORBS2, STAMBPL1, SYT1, SOWAHC, SWT1, ST6GALNAC1, STYK1, STAT6, STT3A, SP1, SPAST, ST13, STAU1, SREK1, SUV39H2, SOHLH2, SULF1, SOX11, SPIN2B, SWAP70, SPRED1, STEAP2, STARD5, SPIN2A, TADA1, SPAG11B, SPTBN1, ST6GAL2, STXBP6, SOCS6, STX7, SOD1, STK32A, SYT10, SORCS1, STX6, STK17B, SYNPO2, STK32B, TAF13, SON, SPRR2F, TAF5L, SYT15, KMT5B, SULT1E1

Column: supp_jem.20121387_JEM_20121387_sm.pdf-47-ZNF197
Caption: Supplemental Material
Genes (48): ZNF263, ZC2HC1C, ZNF527, ZNF814, ZNF200, ZNF460, ZC2HC1B, ZNF804A, ZNF662, YTHDC2, YEATS2, ZBTB39, ZNF516, ZNF480, ZNF304, YES1, ZSCAN32, PTGR3, ZSCAN23, ZNF607, ZNF24, ZNF586, YWHAE, ZBTB41, ZNF746, ZNF490, ZNF84, ZNF572, ZNF362, NOAZFP, ZYG11B, ZSCAN4, YWHAZ, ZNF529, ZNF398, ZNF229, ZNF596, ZNF215, ZNRF2, ZNF415, ZRANB1, ZNF772, ZNF510, YOD1, ZNF251, ZNF521, YME1L1, ZNF713

Column: supp_jem.20121387_JEM_20121387_sm.pdf-47-UEVLD
Caption: Supplemental Material
Genes (36): WDFY1, VMA21, VAPA, UQCRB, NSD3, USP37, VPS36, WEE1, USP14, UPP2, UTP23, DAW1, VSIG1, VPS18, WNK3, XIAP, WNT5A, USP45, UFL1, VPS4B, WDR82, XRN1, WDR45, VAV3, USP48, WNK1, WDR44, WDR64, UNC13C, WWC1, UNC80, WTAP, USP44, UPF2, WDR17, USP43

Column: supp_jem.20121387_JEM_20121387_sm.pdf-48-SOCS5
Caption: Supplemental Material
Genes (48): SPTY2D1, SPAST, SPIN1, STXBP5L, SPIRE1, STXBP5, ST8SIA2, SRSF1, STARD8, STOX1, STAC, STYX, STARD5, SOX11, STAT1, SSX2IP, SUZ12, SPARC, SPIN2B, SPOCK1, STK38L, SPIN3, SSX3, SOCS6, SP8, ST18, SPRED1, SPIN4, STON1, STS, SOX1, STRN3, SREK1IP1, SORT1, SPI1, SUFU, SSPN, SORCS1, SP1, SSX2, SSU72, STAG2, SPIN2A, SPTSSA, SRXN1, SSH2, SP3, SUB1

Column: supp_jem.20121387_JEM_20121387_sm.pdf-48-TBC1D24
Caption: Supplemental Material
Genes (47): TDRD5, TGDS, TGFBR1, ELOA2, TFAP2B, TMEM106B, TMED7-TICAM2, TMEM185B, TCF15, TMEM64, TFPI, TMCO1, TMEM220, THUMPD1, TKTL2, TMEM106A, TGOLN2, TKTL1, TFDP1, TC2N, TBC1D9, TET2, TMEM169, TICAM2, TIMM9, TMEM215, TET1, TMED7, TMEM33, TIPIN, TM2D1, TLCD4, TCF19, TERF1, TMEM50A, TCHH, TFDP3, TMEM144, TMC8, THAP2, TMEM182, TMEM18, TM4SF20, TMEM41A, TEX15, TMEM174, TMEM67

Column: supp_jem.20121387_JEM_20121387_sm.pdf-49-ZC3H12B
Caption: Supplemental Material
Genes (48): ZNF644, ZNF561, ZNF275, ZNF112, ZKSCAN1, ZBTB21, ZC3H6, ZNF431, ZNF675, ZNF658, ZNF502, ZNF33A, ZNF28, ZFP3, ZNF230, ZFAND6, ZNF117, ZNF318, ZKSCAN8, ZFP36L2, ZNF493, ZNF43, ZHX2, ZNF518B, ZNF300, ZNF578, ZNF254, ZFP69, ZNF273, ZNF611, ZNF33B, ZNF211, ZNF468, ZNF260, ZNF100, ZSCAN25, ZNF664, ZIC3, ZDBF2, ZIC5, ZNF677, ZNF320, ZNF623, ZNF236, ZNF107, ZNF257, ZMYND11, ZKSCAN5

Column: supp_jem.20121387_JEM_20121387_sm.pdf-50-SVIL
Caption: Supplemental Material
Genes (48): TACR1, SYN3, SYPL1, FYRD1, THSD7B, TBC1D19, TCF7L2, TERF1, SYVN1, THUMPD3, TDO2, TAPT1, TBC1D4, SWSAP1, TBC1D8B, SYNE2, TFEC, TCP11L2, TCF12, TAOK1, TIA1, TBC1D14, TBCEL, SYNRG, TDRD9, TCOF1, TIMM8A, TAF7, TBC1D23, TADA2B, SYT13, ELOA, TBC1D15, TBCK, THAP6, TAS2R7, TCF4, SYTL2, TGFBR2, TBC1D20, SYT10, TET2, TEX19, TAF12, TFAP2B, TBCB, TBK1, TAF5L

Column: supp_jem.20121387_JEM_20121387_sm.pdf-50-TMLHE
Caption: Supplemental Material
Genes (48): UBA6, TYW3, TRAPPC6B, UBE2G1, TMPRSS11F, TRIM23, TRIM58, TRNP1, TSG101, TPP1, UBA5, TRAF3, TSC1, TMPRSS11A, TOMM70, TSPYL4, UBE2Q2, TRAPPC2, TSPYL5, TREML4, TPRG1, IFT70A, TOMM22, TRIM45, TPD52L3, UBE2K, UBE2H, TNFAIP8, TRPC5, TUFT1, TSR1, TWSG1, TNPO1, TSGA10, TWIST1, TNS3, TRAT1, TRAF5, TSPAN12, TRA2B, TRIM6, TRIM33, TPK1, TUBGCP3, TRIP13, TNFRSF21, TSNAX, UBL4A

Column: supp_jem.20121387_JEM_20121387_sm.pdf-51-ZNF678
Caption: Supplemental Material
Genes (27): ZNF880, ZNF737, ZW10, ZNF716, ZSCAN18, ZNF83, ZNF701, ZNF714, ZSWIM6, ZNF709, ZSWIM2, ZNF695, ZNF786, ZNF721, ZNF793, ZPLD1, ZNF91, ZNF680, ZNF765, ZNF681, ZNF704, ZNF879, ZNF85, ZNF98, ZNF761, ZNF92, ZNF845

Column: supp_jem.20121387_JEM_20121387_sm.pdf-52-TINAG
Caption: Supplemental Material
Genes (47): TRMT6, TPRKB, TRAM1, TRUB1, TRPC4AP, TNPO1, TMEM202, TOMM20, TPGS2, TSHZ3, TSSK1B, TMEM236, TMED2, TPRG1, TM9SF3, TMEM33, TSPAN32, TRAK1, TOX, TMTC2, TRIM23, NEMP1, TMEM144, TIPARP, TNFAIP8, TMEM212, NEMP2, TMPRSS11B, TRIM2, TMEM237, TP53INP1, TRIM44, TRIM32, TMEM47, TRMT2B, TRPS1, TRIP13, TRPM8, TMED5, SARAF, TLE4, TRMT61A, TLL1, TMEM100, TM7SF3, TMEM178A, TRIM36

Column: supp_jem.20121387_JEM_20121387_sm.pdf-52-UBQLN1
Caption: Supplemental Material
Genes (48): VPS41, WFDC5, UMPS, UGGT1, XPNPEP3, UGT8, VPS37A, ULK2, VEGFA, USP47, USP42, WT1, UPRT, USP30, XAF1, UBR5, UNC119B, VAMP3, VTI1A, TBC1D31, UQCR11, USP24, UTP14A, XPR1, WNT3, WFDC13, VCPIP1, VBP1, USP9X, UHMK1, TCEAL9, USP8, USP6, WDR26, WIPI2, VWDE, USP32, VEZF1, VIPR1, WARS2, UGT3A1, WEE2, UGT2A3, WNT7A, WDR7, UNC13B, WDR72, VSTM4

Column: supp_jem.20121387_JEM_20121387_sm.pdf-53-TTC8
Caption: Supplemental Material
Genes (48): VPS18, UBAC2, UPP2, UBQLN2, USP37, UBQLN1, VIPR1, UBXN8, USP30, VAV3, TTLL13, UACA, UGT3A1, USP45, UNC80, USP44, UPF2, TXNRD1, VCPIP1, VEZF1, TWF1, UFL1, UQCRB, UPRT, TYRP1, TUSC3, USP14, UBXN2B, TWSG1, UTP23, TTF1, USP9X, TUBGCP5, UBR3, UNC13C, TYW3, USP43, UBTD2, USP8, VMA21, UBE2G1, VPS36, UBL3, VAPA, USP48, UEVLD, UBE2D3, TXNDC12

Column: supp_jem.20121387_JEM_20121387_sm.pdf-53-XRCC4
Caption: Supplemental Material
Genes (48): ZNF148, ZBTB40, ZBTB33, ZBTB18, ZC3HAV1, ZNF197, YTHDF1, ZFAND1, ZBTB6, ZBTB10, ZBTB8A, ZNF12, ZMAT4, YAP1, ZNF185, ZBTB8B, ZDHHC13, ZBTB43, ZFP28, ZFPM2, ZNF200, ZBTB26, ZNF160, ZDHHC17, ZMYM4, YPEL2, ZHX3, ZNF135, ZNF24, YWHAB, ZIC1, ZBTB5, ZFR, ZNF229, ZNF215, YIPF4, ZDHHC9, ZEB1, ZNF248, ZC2HC1A, XRRA1, ZDHHC15, ZFYVE16, ZFP90, ZDHHC2, ZMPSTE24, ZBTB24, ZMYM2

Column: supp_jem.20121387_JEM_20121387_sm.pdf-54-VPS4B
Caption: Supplemental Material
Genes (48): ZC2HC1B, YEATS2, ZBTB39, ZKSCAN1, ZFP3, ZFAND6, ZC3H6, ZIC5, WDR44, ZIC3, ZBTB41, WDR72, WDR45, YTHDC2, WDR82, ZKSCAN5, VSIG1, YWHAZ, PTGR3, WNK1, DAW1, ZDHHC2, WNK3, WWC1, YME1L1, ZDBF2, ZDHHC15, XRN1, ZBTB8B, WEE1, WDFY1, WNT5A, ZC2HC1C, WTAP, ZC3H12B, YOD1, ZNF112, XAF1, VTI1A, ZHX2, YES1, NSD3, WDR17, YWHAE, WDR64, ZFP36L2, ZMAT4, XIAP

Column: supp_jem.20121387_JEM_20121387_sm.pdf-54-ZNF251
Caption: Supplemental Material
Genes (43): ZNF572, ZNF860, ZSCAN32, ZNF398, ZNF814, ZNF562, ZNF596, NOAZFP, ZNF480, ZNF529, ZNF586, ZNF396, ZSCAN31, ZNF527, ZNF516, ZNF490, ZNF665, ZNF804A, ZNF746, ZNF772, ZNF470, ZNF451, ZNF415, ZNF84, ZNF713, ZNF521, ZNRF2, ZRANB1, ZNF662, ZNF507, ZSCAN23, ZNF304, ZYG11B, ZNF263, ZNF607, ZNF528, ZXDB, ZSCAN4, ZNF577, ZNF362, ZNF460, ZNF510, ZNF492

Column: supp_jem.20121387_JEM_20121387_sm.pdf-55-ZMYM2
Caption: Supplemental Material
Genes (48): ZNF12, ZNF28, ZNF561, ZNF257, ZNF396, ZBTB18, ZNF518B, ZMYM4, ZSCAN31, ZNF33A, ZSCAN25, ZNF470, ZNF100, ZNF236, ZNF611, ZBTB21, ZFP69, ZNF260, ZNF623, ZNF644, ZNF578, ZKSCAN8, ZNF211, ZNF528, ZNF230, ZNF502, ZNF107, ZNF492, ZNF451, ZNF468, ZNF275, ZNF318, ZNF33B, ZNF43, ZNF507, ZNF300, ZNF117, ZNF577, ZNF493, ZNF320, ZNF562, ZNF160, ZMYND11, ZNF248, ZNF273, ZNF431, ZNF254, ZNF148

Column: supp_jem.20121387_JEM_20121387_sm.pdf-56-ZNF658
Caption: Supplemental Material
Genes (34): ZW10, ZNF680, ZNF675, ZNF721, ZXDB, ZNF681, ZNF793, ZNF716, ZSCAN18, ZNF664, ZNF879, ZNF701, ZNF83, ZNF765, ZNF709, ZNF91, ZNF695, ZNF845, ZNF704, ZNF665, ZNF98, ZPLD1, ZNF678, ZNF737, ZNF92, ZNF714, ZNF786, ZSWIM2, ZNF761, ZNF85, ZNF677, ZNF880, ZSWIM6, ZNF860
